Source: Rummagene, which extracts columns of genes from supplementary tables. Genes are given as human symbols even where the study used another organism, and not in the table's order.

Genes (911): JPH2, TMEM88, PEX26, CXCR1, CCDC184, LRP2, ENTREP1, STK16, NEURL1B, PPP1R1C, NAPEPLD, MYCT1, KRABD5, TCF21, NR2F6, FBLN5, NR3C1, C16orf46, SYNPO, NAA38, ATOH8, DVL3, FYN, CEP350, RPP14, ADCYAP1R1, ZFAT, FILIP1, SVIL, BLTP3B, TMEM184C, ATG4B, MXRA7, FAT3, DACH1, KLHL8, TACC2, LRRTM4, RASSF3, PAF1, ADRA1D, TP53BP1, NWD1, MICOS13, HEY1, CSF1, SERPINE1, KLHL27, TTLL11, SF3B3, THRB, ORMDL1, UMPS, ANGPTL1, PLXND1, DST, ZFAND5, PTPRM, SLC7A7, SSBP3, PRR29, IHH, EPHA7, GJC1, PDE7A, ABCA13, NODAL, GATA6, ZXDB, SLC9A6, NAIP, NUP98, ALOX12, ABCD1, JMJD1C, BDNF, WNT2, FGFBP2, CALM3, UBN1, KCNA5, CAVIN4, ANKRD33B, PCSK7, NFASC, FCGRT, TMEM229B, HIP1R, UBQLNL, COA5, MMP19, SPOCK2, RASSF5, LDLR, RGS9BP, FBXL17, BEST1, POU2F2, ST8SIA1, ARL4A, TRIM39-RPP21, CKAP2, CPSF7, RTL8B, PLAGL1, ITLN2, E4F1, NOTCH1, LILRA1, GLOD4, DNHD1, TEKT3, AFF3, CCDC40, PIP4K2A, TTN, MCOLN2, SLAMF6, EIF5B, TIGD4, UCKL1, FFAR4, PRKCE, TSPYL2, ZNF333, SERPINA3, PHF23, NFATC1, NCKAP5, ZFYVE9, SYT17, LSR, ARHGEF12, AGO3, SLC6A1, HEY2, BCAP29, DLL1, PPP2R2A, KDM5B, ZSCAN25, ELAPOR2, SH2D1B, PRKCQ, PAK4, SYNGR2, ARHGAP21, RNF145, SYNCRIP, ALDH2, ICE2, NPHP3, CHRM3, SHISA2, CNKSR3, TPPP3, LTB4R2, ADAMTS12, CAPN7, OBSL1, ARC, PAAF1, BCL2L1, TIMM22, DPH1, KDM4B, RSPO4, PSMG4, ZNF583, COL4A2, RILPL1, UPB1, FAM167A, IQSEC3, LYSMD2, TBC1D2B, RIPOR3, LDLRAD4, DGKZ, ZNF211, GSPT1, LRRC36, NUP214, LRFN5, UGGT2, MIDEAS, LSM10, BPHL, KCNJ3, AGPAT4, H6PD, GOLGB1, ZNF229, BACH2, ANKRD66, CDH6, RELA, CRYAB, OBSCN, ADAMTS4, PLPPR3, STK10, ING5, AP5M1, PDE2A, BRI3, EYA4, MYPOP, IRF3, CRTAP, HLF, GRK5, CLK3, FAM174B, VSIR, BRD3OS, CTTNBP2, EPM2A, BRD10, FLYWCH1, UBA5, STMND1, ADGRL3, MYOM2, CHCHD1, RHOJ, SLC12A4, TTLL10, AP4B1, QRICH2, PCNX4, PARP8, RBM33, EXD2, DCP1A, PRIMA1, DARS2, MECP2, FRY, NCK1, COQ8A, PRPF3, GAB3, RAI2, TRMT10A, MAPK7, SPATA32, GPATCH3, DHX32, TMEM140, AKAP10, ERCC6L2, XIAP, NCKAP5L, TARBP2, TRMU, STYX, SLC14A1, CYB561D2, VLDLR, POLDIP2, MGAT3, TIMP3, SH3TC1, DNMT3A, GRIK4, PGAP4, MYH11, IDI1, CREB1, CCDC66, JHY, SEMA6D, HMCN1, PLCXD3, SULT1C4, PCDHA3, SPA17, ALDH3A2, S1PR1, ANKRD28, ZNF473, DSCAML1, CASQ2, GUCY1A1, PROSER1, COL4A1, ANKUB1, RTKN, TESK2, IGFN1, FHL5, ELAVL1, ZDHHC11, CCDC92, FPR2, CD300LG, NLGN4X, GUK1, GCOM1, RCC1L, CYP4A11, HECW2, XKR6, CMPK2, EIF1AY, CDC42SE2, GANC, DNPEP, DGKG, GJC2, ABI3, AOC3, STARD9, NBR1, PPCS, ANKRD1, LGI4, ERICH1, TCAP, PTK2B, CDKL1, CFAP91, CGNL1, NOVA2, GPSM1, ELF4, BDKRB1, ARL13B, ZNF677, USP14, PARP10, SPG11, DDX59, PDE3A, SFTPC, RNF20, SPSB4, CLDN34, ATP2C1, NAIF1, TMEM212, CTXND1, ADAMTS17, MASP1, CNST, PLAGL2, BTRC, IGSF9B, C8orf48, CHST3, SLC25A24, GTF3C1, ZSCAN18, CHD3, PLLP, RAB35, TXNDC17, DHRS12, GOLM1, LYSMD4, ADAMTS7, THADA, TXLNB, NPY1R, ALKBH5, PDGFA, GSE1, C12orf60, TTL, RIGI, IPO5, DCHS1, NKTR, ZNF765, NRXN3, ABCG1, DGCR8, CHST9, AQR, SLC51B, CAV3, CCM2L, CERS5, ELMO1, INSIG2, RNF121, ZNF619, DUSP6, GPD1L, BBOF1, PTCH1, ZNF366, MED25, NPC1, DES, TGIF1, AHCTF1, RECK, ING1, ALKBH2, NMUR1, DRC5, BKGD, FBXO33, SYNC, CCN1, KCTD15, LRRC18, COL6A5, GTF2E2, FGF14, TMEM43, PXN, PLXNA1, RBM23, DMAC2L, PAN3, TM4SF1, PPP1R10, EIF2B2, MAK, ZNF585A, ASNSD1, TNIK, MED13, PPFIBP2, GALNS, MTR, AVPR2, TBC1D4, MCF2L, FGFRL1, ZMYM6, CDH11, GRAP2, MID1, PRPH, ZBTB11, POP4, LENG1, MFN2, ANK2, CFAP107, LDLRAD1, MAGI2, TCEAL7, ARHGAP6, CLEC1A, ADSS2, ZNF763, DRC3, TLR8, CALHM2, GPR17, CRAT, GALNT5, TIGAR, TLN2, NIPAL4, EHD3, RND3, LDB3, VIRMA, KCNJ5, CPT2, MTUS2, ADGRB3, USP9Y, DYDC2, RBMS3, OCIAD1, KIAA0753, ETFBKMT, EXD1, CASKIN2, ZNF14, ELL, DHRS9, TCEAL5, CA5B, C3orf62, VPS53, CX3CR1, CD5L, ARMCX4, NRDE2, ZNF26, BEND7, KMT2C, PPA2, ZHX1, BLMH, RCAN2, VGLL3, KIF26A, TLE4, BTBD9, RADIL, ECT2L, DDHD1, TJP1, PTPN13, ATP7B, TERF2IP, LCP1, PAQR8, PBX1, PPP1R9B, DUSP28, PBX4, DDX39A, RAB11B, TRIM4, RSPO2, ADARB1, TUBB1, ASPA, RYR2, BCOR, YPEL4, TBC1D24, THRA, ATXN7L1, PALS1, SGCG, NOTCH4, TULP4, HSPB9, NOCT, EYA1, PPP2R5C, RHEX, BAALC, GBP5, NLRP9, FICD, SOBP, ADNP2, HMGCR, SEMA3G, USP24, ROBO2, RBM20, VARS2, MAGI1, PMFBP1, ATP10D, CDKL5, PCDH10, GATAD2A, TRIM71, SLC33A2, SLC10A7, TUBA4B, ADAMTS1, TSPOAP1, SVBP, ANKK1, SLITRK2, CCSER1, FRMD3, CCIN, DDR2, COQ7, IL1R2, DERL2, AHRR, CDS2, KCNJ12, ZNF226, USP9X, RAB17, DPH3, ST6GALNAC3, MMRN1, TMC6, VEPH1, PLIN4, DZANK1, ABHD5, ANKRD9, ADGRD1, ZCCHC2, GOLGA4, EFCC1, UGGT1, ZNF91, SETD5, AK8, XRCC3, MYOC, ZDHHC3, ZNF382, ATP10A, NDST1, ZC3H12B, SMAD5, BCL2, DNAH3, RASIP1, AP1M1, PTCD1, IMPA2, ECM2, CHRM2, ADGRV1, SEMA5A, KIF16B, ICAM5, WDR47, FAT1, JAK2, SLIT3, NAT10, ABTB1, SOCS2, WDFY3, PRELP, PIK3R5, ANKRD27, DLG3, PDE8A, SH2D3C, MAP3K19, NFATC3, KLHL18, RAPGEF2, SLC43A2, ANKRD50, HELZ2, SCAP, ACOXL, MAP6, SEC61A1, DNAI1, SPDYE1, CAMK2A, ZNF644, DOCK4, CFAP52, PSMC5, CDK19, NAT8, PIGA, BTD, PLEKHM1, TMCC2, ZNF814, SKOR1, IL33, APOBEC3A, YBX3, SPATA13, UPK3B, FAM184A, PANX1, SCN1A, MINDY1, MMAB, CCDC122, EPN1, SIRPB1, PALMD, TRAPPC12, ANGPT1, SASH1, FAN1, COLGALT2, PARD3, CEP57L1, MASTL, IP6K3, TEK, PRKCG, FBXL3, AGPAT2, PDGFB, TRPC4, RTN1, COLEC10, ZNF235, MAP3K14, PLCL2, FOSL1, SLCO4A1, NFATC2, BRINP3, ZNF555, LCA5, EIF3F, PIK3CD, TMED1, TMEM11, MBNL1, ZCCHC14, SLC6A4, RERG, GCLM, KIF3B, PECAM1, FOXP2, CIMAP1C, NDEL1, KLHL29, STAG3, USP6NL, NEK5, CSTPP1, KANSL1L, VPS26C, MS4A6A, ZNF75D, COL8A1, SIN3B, CPED1, NXPH3, KLB, PLCE1, SELENOP, FKBP15, SNED1, RMDN2, CXCR5, TCTN1, CCDC187, RTKN2, MID2, NMRK1, ARMH4, PTPN18, NUP50, CDK9, CCAR2, FOXO3, RNF152, NUPR1, RUNDC1, RARRES2, HMGCL, FGF10, CA4, KLHL41, FLI1, CD36, ZFP28, CCDC13, ZNF480, IL5RA, GFRA2, LRRN3, CHRM4, FAM177A1, MRPL37, ANKS3, MAP4K2, ZFHX2, MAP3K8, TSHZ2, TNFRSF10B, CECR2, GALNT3, DMWD, SLC2A10, AKT2, TMEM192, RGS3, PKHD1L1, MITF, CHURC1, GATA3, SLC30A9, AFF2, MAP4K4, ZZEF1, CLCA2, PGM3, CHD6, PRSS35, STEAP4, ZCCHC9, SETD6, EFS, FAM216B, TRIM3, THSD7A, CD300LF, APPL2, SMCO3, NFKBIA, MON1B, DNASE2B, CHRM1, TENM2, TAB2, SAXO2, HOOK2, AKAP6, GARIN4, MED12L, ZNF606, PRDM16, SORBS1, CYP3A5, MSRB1, SSTR1, FANCA, SOCS6, PEX1, SYNE1, MTERF2, ADRA1A, RPA1, ZFP2, GPRIN3, RXFP1, POU6F1, CHAMP1, HEATR4, SYNM, ARAP3, PHACTR2, GRIA1, NOSTRIN, ZNF688, ATPAF2, MRPL18, FANCC, NR4A1, GPIHBP1, TSTD2, C10orf105, MOK, FYB1, C1QTNF2, PTPRT, PDZD2, TDRD7, NCOA1, PRR5L, C1QTNF1, QKI, NOL8, DXO, C2CD4B, ARID1A, PRUNE2, WDR49, TEX14, CCDC190, ING3, REP15, RCSD1, ZNF684, TM2D3, CD34, ZBTB17, SOSTDC1, EIF2S2, TBX2, SHPRH, TNXB, MIB2, SCUBE1, LZIC, FGD3, ACTN1, CREBBP, CHLSN, DENND5B, PPM1D, ADRA1B, FAM124B, SLC12A7, METTL4, PTGIR, LARGE1, DMXL2, C10orf95, PRX, DTHD1, QTRT2, TFPI, ZDHHC6, ADPRH, ANK3, ZNF649, ABHD18, SRGAP1, REV1, FAM193A, KLC1, TMEM108, FGFBP3, TMC2, CNGA4, ST6GALNAC5, NRG1, ZFHX3, SHLD2, ASB2, AGTR1, ART4, DRD1, ATP2B4, MCHR1, CD300E, PPM1L, SGMS2, THSD4, ZDHHC14
Column: cd-23-1212_supplementary_table_s1_suppst1.xlsx-NL-specific_peaks-Unnamed_3

Genes (1808): CDC42EP1, PIGU, MRC2, CD72, IGF2BP2, PTK2, STAM, ATF1, SNX17, MFSD8, MSH3, ANKS3, FRK, TCEANC2, AURKA, RASSF8, ZWILCH, NAPG, RPL24, BICDL1, RAPGEF5, RCC2, EFTUD2, APBB1IP, RPL11, ELMO1, TTN, NALF1, NAV1, MEIS2, PISD, RBM15, MAB21L4, RORA, CDC34, KHNYN, BACE2, ANTKMT, ZDHHC9, MROH1, WIPF2, COQ5, S1PR4, ABHD10, ANGPT1, MARK3, ZNF30, VEGFA, SORCS2, HID1, NSUN2, ZNF277, PAXBP1, SRGAP1, BIRC2, SAR1A, CACNB2, VKORC1L1, SLC38A2, KLC1, ARL2BP, TRMT61B, MARF1, GRB10, TFCP2L1, PRR7, BCAM, URI1, SH3RF1, RHOBTB2, CANX, DUSP5, WDR4, NBL1, YEATS2, CKAP5, MLEC, SEPSECS, PLEKHN1, PSME4, UBIAD1, HIF1A, DIS3L2, KIAA0825, CASP2, ELP3, DSG2, ERBB3, BMS1, BRD1, LRRN4, TOP1, POLL, ZKSCAN3, HNRNPA3, TMEM43, TARBP2, C2orf92, TBC1D22B, FHL3, PPA2, GPR173, CAMK2D, ARID3A, CACUL1, CACTIN, TUBG1, TBC1D8, HEXD, ATP2B1, ZSWIM6, NUP98, PRKCZ, MBNL1, SNX9, CDK12, ARV1, FHL5, PDE4D, F11R, FAM117B, PMS1, PSMD8, ZNF18, RBPJ, FOXP4, TBX15, E2F3, METTL25, LYSMD1, VIM, STT3B, MED27, ERCC1, SPOCK2, SLC6A4, PID1, NT5C3B, MEAK7, MECP2, ZNF320, ILF2, NCLN, SS18L1, SYVN1, SHANK2, JDP2, GOLM1, COL28A1, WDR75, MAP3K8, PTPN13, ZNF577, YIPF3, SAMTOR, SLC44A2, ARIH1, PLEKHM2, PAWR, KRABD3, COASY, PIP5K1A, LDAF1, B4GALNT3, TYMS, ZSCAN18, ZNF384, CD2, FAM78B, ANKFN1, ITGA9, LTAP1, BCL2, B2M, RANBP10, PBDC1, APP, CCDC8, TOMM40, CHD1L, DCTD, GLOD4, CTSB, UTY, SPEF1, DHX29, DOCK9, MYCBP2, EPB41L1, TTBK2, NUP214, DRAM1, GMIP, VPS37B, CTNNB1, YY1AP1, NCALD, CHLSN, SEZ6L2, GOSR1, MAP3K3, PRKAA2, SLC7A5, STC1, CNOT4, MAST2, CCNYL1, RBBP5, SRGN, EPHA2, ATXN1, RAVER2, PPWD1, CA12, SLC17A9, TOX3, UBALD2, PDE12, CHKA, GBF1, TESK2, CD5, PTOV1, SNTB2, DTNBP1, CNOT2, ISOC2, BTBD2, MTARC1, DNAJA3, KLF13, DOCK8, PRSS12, SNX30, ZFP36L1, PANK3, WDR44, GGCX, DUSP14, PEX11G, EBAG9, RXRA, MYADM, MRTFA, TBCEL, ATRN, CLCN5, VSTM2L, SLC2A1, POSTN, SNRNP25, KPNA3, RAI14, AGAP6, UBE2R2, NOSTRIN, SIK3, TRRAP, METTL4, KLHL2, IPO13, HSPG2, RPS6KB1, CUX1, MRPS15, PLXNA1, POU2F3, SGPL1, HSPA9, EVPL, MUC5B, REXO1, PTPN12, FGD4, SH2B3, RECQL5, ATG2A, ARMCX2, KAT5, USP22, PDXDC1, TAB2, ZC2HC1A, NCOA3, ASF1A, ARFRP1, PRKCH, RPL8, GNG2, BET1L, HBP1, COL27A1, TNFAIP8, TSGA10, CSNK1D, PSD3, FBXL7, GPN1, ACTN1, DIPK1A, METTL21A, CDC42SE1, DGKG, TIMM13, ANKRD46, TSR3, POGZ, SRRM2, MLLT3, SPRED1, ZNF718, ABI2, IMPA1, WDR27, CARF, JADE3, CEP131, ADGRB3, PPIL4, PRP4K, MBP, PTPN14, UCK2, MSMO1, EIF2S2, MAML3, HDAC7, ADAM17, SLC16A7, UNC50, EPG5, RMI2, CAAP1, TRAFD1, RAB11FIP1, R3HDM2, HMCN1, GTF2H1, PTPRM, NDRG3, SESN1, NSDHL, DICER1, SNX13, ATP6V1C1, ALDH3B1, ITGA6, GGPS1, ALOX15B, DYRK1A, FOXP2, MYO10, SLC25A23, FAM89A, LYPD1, CCDC149, MAPK13, CDC27, MPP3, VPS39, CHRM3, DPH2, TNK2, CARMIL1, EEIG2, PPIF, AFG2A, CREBBP, HYCC1, CFDP1, ABTB2, IKZF2, THAP8, TAF1, TCF12, PHLDA3, PFKFB3, LRRC56, ADCY3, GOLT1B, STEAP1, MFSD6, SPTBN2, TPGS2, USP36, FAM174C, MEX3A, MAP3K1, GLIS3, TANC2, RAP1GAP, DYNC1LI2, BCL2L1, CYTIP, CERS2, ATP10B, GALNT7, C1QTNF6, KCTD1, TLE3, CASKIN2, TRMT10A, MARCHF1, RPS18, ICE2, METTL15, MCC, PKP4, CC2D1B, ZCCHC7, HS6ST1, FAM149B1, NBN, SLC25A46, C14orf119, MGMT, CHST11, C5orf24, CLP1, PIM3, MPLKIP, SLC38A6, CDH1, TOM1L2, CPLANE1, LARP1, PRX, ABCC3, FGFR2, SLC37A3, EFNA1, TBL1XR1, POFUT1, CLSPN, GALNS, ZNF681, AP1G1, CYLD, BAG3, SACK1D, PROSER3, AGO2, PKNOX1, ACTR2, RPS11, UQCRQ, MED20, SS18, DARS2, PLAA, DEF6, GAPDH, ATAD2B, TSLIG3A, ODR4, IGF1R, SIPA1L1, ARID1B, EMC4, KCTD5, CCDC191, ZDHHC11B, NR4A3, GPRC5D, PTBP3, ZFP30, TIMP3, ZFP64, TMEM63A, SLC12A4, DCTN4, VDR, ANKRD11, ICAM5, RAB8B, PPP4R3A, ZBED4, CPEB4, ARHGEF10L, DHRS7B, CLMB, RAB40C, DAAM1, SUMO1, OSMR, YIPF1, CDC37, ELOVL5, KIF16B, NUAK1, MAPKBP1, APC, MID1, ZNF235, NDRG1, BICDL2, ATP2C2, OTUD3, KIDINS220, RASSF5, SLC7A1, PROSER1, PIK3CD, TMED8, PPP4R1, ZMIZ2, FANCI, RNF4, KLHL20, UQCC1, MTSS1, TRIM11, MORC2, GNA12, DYNC1H1, GATAD2A, EXOC2, IRX3, SH3BP2, WASHC4, GOT1, MRPL33, GNB1, KLKB1, DYRK1B, EDF1, SP2, TNFRSF11A, ADIPOR2, SSBP3, RASAL2, NRM, KLHL23, SLC35D1, CORO1B, GPR39, SLC34A2, CAPN1, DAGLA, MINDY2, ADGRD1, ENTPD7, ATG5, SOAT1, VAMP3, SORBS1, IL18BP, DTD1, UBA2, MTHFD1L, STXBP5, GAS2L3, ZFAT, C1orf52, CHSY1, HMGA1, MVB12B, LSR, HLA-DOA, RAD9A, GCNA, STAC3, PRRC2C, OXSM, NCOA4, GTPBP2, RBBP8, RIPOR3, PTPRG, CDCP1, TBC1D16, SERBP1, NUCB1, SLC15A3, ACBD6, ATP23, MICAL3, UVRAG, CTBP2, MTOR, TCF3, GLDN, DAP3, TXLNG, RASSF4, COL23A1, RGP1, TAF11, TRAPPC9, ST14, PEX11B, SLC24A1, ITGB3BP, MICU1, MED25, LTV1, TRAF7, PDIA6, ARCN1, AJM1, CCAR2, RBKS, MAST4, ACTG1, GALNT14, FFAR4, SEC61A1, PEG10, FOXK2, RNF40, ABR, RAC1, GIT2, DCBLD1, RHOBTB1, CDK19, STAT1, KPNA6, ADPRS, HLA-DRB5, PDSS2, HCFC1R1, TIGD1, MBOAT7, CCDC190, MDK, TEAD4, HYI, FICD, INF2, ATP2C1, BEND3, STC2, SH3RF2, UBE4A, DNM2, CCNF, PAK4, KIAA1586, CLIP4, PUF60, DRC8, CASZ1, RTN3, SLC14A1, USP13, DOCK4, SLC25A42, TNFRSF21, ADGRE5, SH3PXD2B, PUM1, VWA8, SUPT7L, BAZ1A, TMEM107, GNA13, AGAP9, XPO1, TET3, PDCD2L, ACADS, FLNB, PPP4R2, KLF7, JKAMP, KRT7, SCRN2, NXN, IDNK, PLXNB2, CNOT6, KCNK13, BACH2, ZDHHC6, LRR1, LRBA, INTS7, GORASP1, STARD4, SZRD1, RHPN1, CTNNA1, TPCN1, RCCD1, NPLOC4, BTG2, DDB2, RBM22, BICRAL, DLGAP4, ESYT3, DDIT3, XPR1, RNASEH1, PHACTR2, HLA-DRA, GCLC, ALCAM, SPATA6L, NDOR1, CALR, SLC39A7, NT5C2, HBEGF, HARS1, CPOX, DGKZ, FBXO21, KDM3A, POLR3A, LDB3, ZMYND8, BCL2L2-PABPN1, CAPN5, ZNF415, DNMT3A, FOXK1, AKAP6, ANKRA2, LARP4B, FLVCR1, CHSY3, TSHZ2, NF2, MAFK, NEURL4, ALDH1L2, TC2N, KLHDC10, SZT2, FAM193A, BANF1, MECR, CCDC88C, EXD3, IGLL5, PRKCA, RPA1, MRPL50, FOXP1, ATRAID, CAPN7, NEIL3, CCAR1, EIF2B1, MYH9, PPP1R1C, TERF2IP, TCN2, P2RY10, PLCB1, DNHD1, LEMD3, MGAT5, CPQ, DPY19L4, ABTB3, GPR162, PCED1B, NID1, EXT1, USP9Y, MOSMO, AZGP1, DPP7, WIPI1, CCDC125, MAFF, DDI2, DAB2IP, TFCP2, HERC6, CPNE7, SIPA1L2, TPM4, KDM4A, LETM1, GPR68, FGFR3, CDCA2, FTL, GJB2, HLA-C, SIK2, WDR11, RITA1, UPK3B, FBLIM1, CDS1, INIP, CSF1R, SEMA7A, MMADHC, APH1A, SAT1, RPL28, PLEKHH3, PDE8A, ZBTB17, HMGCL, SLC44A1, GTF3C2, UBE2M, COL1A1, RNF216, UBE4B, RASGRF2, USP3, ACTR1A, FAHD2A, PRIMA1, GSE1, KLK10, SLC7A6, BLTP2, LAMC2, MAP6, TUFT1, OPN3, HPS5, IFIH1, NHERF1, VAV1, POGLUT3, MED10, NLGN4Y, COQ4, CLASP1, CGN, STX6, MICAL2, QKI, CYP39A1, PLA2G6, PHIP, DSCAML1, MAP1LC3C, PIN4, CORO2A, PDPK1, STOX2, RELA, SMUG1, ADSS2, POLR3F, LRRC37B, CD58, LRSAM1, MYOF, CTSE, RNGTT, NNMT, TYW5, MED6, OPHN1, GPATCH2, GORASP2, PIGC, TULP4, CD164, VCL, ZNF710, CXCR2, ETV6, MAP3K10, ZBTB25, CCDC134, EIF3F, MUC4, MYO18A, ZNF76, UNC5B, CLEC4E, DENND1B, CD53, CD44, ADORA2B, SDC4, DIP2B, NOLC1, CSNK1E, ZBTB42, LGR4, PXDN, GNS, ERRFI1, NIPA1, CTSH, PLEKHA5, PTMA, IMPA2, AHCYL2, CD69, PDK3, HIP1R, AGO3, MAP4K4, CRACDL, TRMU, CSNK2A1, SLC27A2, USP14, RTN4IP1, METAP1, NPAS3, NFIA, ATP5F1D, ERN1, LARP4, MRPL32, C17orf58, ABCB8, HNRNPA2B1, FAM32A, GPR160, SLC25A25, LNX2, RABGAP1, STARD3, EPS8L1, STK36, SDK1, CLEC1A, EIF3G, GRHL2, RNF11, UGGT1, ARF1, SPTLC2, NTM, ARNT2, LEMD1, YAP1, PSMD13, CDYL2, RPL37, TMEM63B, NR3C2, BAIAP2L1, POLR2J, PHF14, MRPL4, AVPI1, ZMYM3, DDX24, CHCHD1, GPC5, FARS2, ZNF283, COL5A2, COMMD5, PSIP1, OGA, MYD88, VAC14, COL4A4, NPC1, TIAM2, LAMB3, DLG5, WDFY3, TM4SF1, DCAF4, ANK3, DNAJC5, HS6ST2, KIF12, RFLNA, RNF123, BKGD, ZNF736, SRSF1, UBQLN4, TMEM50B, HSDL1, RAB18, ADPRH, FAM167A, GPSM1, MRTFB, BCL2L13, TTC28, BRD4, FUT3, NUDT12, TNPO3, ARHGAP26, HIVEP2, EIF4EBP1, RPS27, PPM1D, SLC9A6, RDX, C6orf141, PRICKLE3, DAPK1, STX17, TRAM2, DVL3, SLC26A11, RALGAPA2, COG8, MRPL58, DENND11, PROM2, EIF3J, MAML2, TLE1, TBC1D25, EXO1, COPS7B, ACOT9, SNTB1, NOTCH3, HNRNPU, LIN7C, LGALSL, FOXO3, S100PBP, SLC25A11, LCOR, PEX11A, MICAL1, POLR1F, PTK2B, TMCC1, RAB3GAP2, EMC1, SRPRA, FOCAD, SLC22A23, WDR48, DDR1, FYN, LPP, PELI2, THEMIS, GPC3, SPOCK1, DCAF10, SLC1A3, TAOK1, RILPL2, PABPN1, PARD3, FOXRED1, LDAH, EDN1, FOXA2, CMTR1, ANOS1, SMAD5, PTGR3, OXR1, MED21, MTCL2, STARD13, THOC2, FAF2, PTGS2, RRP15, MALT1, SCRN1, C21orf58, SSBP4, GMPS, PHC2, MECOM, GRK5, LRCH1, METTL24, TMEM234, TRIM65, AP5M1, ST3GAL3, SLC30A9, MAP3K9, ACVR2A, SERGEF, RIN2, FOXN3, PITHD1, ATXN7L3, SCNN1A, NDC1, ZBTB20, B4GALT6, EHD4, IPO7, SFMBT2, SUSD4, SUPT16H, RPRD1B, RHOH, VPS26C, ADGRL3, SVIL, SMARCAD1, PIGF, CYP4V2, SSH3, ABCC1, PBX2, ESYT1, RAB20, SLC16A14, ZNF16, KCTD20, PNRC2, PRICKLE2, PMM2, LYZ, EHF, FAM171A1, PURA, SH3BP5, GRAMD2B, BCR, S100A6, PPHLN1, GPR107, NAT1, C2CD2, TIMM23, MNT, RFX5, CCDC120, SIDT1, KCNN4, ATPSCKMT, MTHFR, SERTAD2, UBTF, IPO9, ZNF692, EXOC7, PITPNM2, PRADC1, MORC3, LRRC8B, GAB3, TMEM267, RRP7A, ZNF532, ESCO1, IRS1, SLC22A4, MCOLN2, PSMD11, UBN2, MLH1, CLDN1, EDEM3, AFDN, IGSF9, ATXN7L1, MED13L, TSPAN17, NCK2, TRAPPC10, YAE1, BRD3OS, GGA2, SLC35D4, SNX5, IDS, LRP4, QSOX1, DUSP3, SLC11A2, TSC22D2, HIVEP3, TANGO2, ZNF354A, ADAMTSL4, WRNIP1, PLEKHB1, ZBED5, WDR26, WEE1, PTPN11, SLC36A1, TNFRSF10D, SFN, TBC1D22A, RAP2C, ZNF341, COL16A1, AHI1, SEPTIN9, ABCA1, CDCA8, ZFP14, PCIF1, P2RY14, NCOR2, SLC2A3, MIER1, ATL1, TES, PKN3, TACC1, ACVR1B, AKT2, TEAD1, LARGE1, SF1, P4HB, MSRB3, CLMN, FBXL17, IL20RB, TNFRSF14, IL10RB, BICC1, MCPH1, PREX1, GNA15, PSMC5, TTC39C, XYLT1, TMED2, DALRD3, DOCK5, ADAM10, OTULIN, AGAP1, SH3BP4, KIAA1217, CHID1, BNIP1, GLS, CD74, KIF13B, COLGALT2, LMTK2, RNF14, ELL2, BMP1, GANC, SLC35D2, HFE, CCDC6, ANKEF1, AEBP2, WDR43, UBE2G1, SLC15A4, RUNX2, HM13, SLC39A11, RAB5A, SHROOM3, PLCH1, MPPE1, KDM6B, GLT8D1, PPP4R3B, LZTR1, PARD3B, ACADSB, LYRM2, KCNB2, AFAP1L2, MYH14, VTI1A, VRK2, RND1, BCKDK, COL4A1, PPP2R2A, PWWP2B, SAMD4A, TJP1, ZMIZ1, RAPH1, SEMA4C, CLHC1, DDX3X, SH3PXD2A, BTRC, SLC12A9, FAM120B, RAB22A, AVL9, TNRC6B, UBR2, ZC3H3, ICAM3, BCAP29, VPS41, MFSD12, MYL12B, BRD9, FBXW5, CHAF1B, PRKAR2A, POLDIP2, CORO1C, D2HGDH, ATF3, EEF1D, ITPKC, RERE, ABL2, MKRN1, AEN, IL18RAP, COL1A2, TANGO6, ZNF740, DGLUCY, TAF15, KCNK3, UPRT, DDA1, THADA, BLCAP, ZNF721, TCEA2, COA3, TBCB, KCNQ4, CAPS2, DLG3, ZDHHC16, SENP1, KANSL1L, VAX2, NECTIN1, CLIC6, SLC45A4, ZNF618, PKP2, TMCC2, B4GALT1, CNN3, PCID2, GPATCH8, CCND1, RIT1, PIP4K2A, TSPYL2, TRIM33, UBE3C, RHBDF2, ACOT2, LRRC1, STEAP4, PKD2, MBLAC2, HKDC1, ZNF326, CACFD1, CWF19L2, HTT, SENP2, TTYH3, SRRM5, LPL, CCDC93, PWWP2A, PFAS, GALNT10, SLC38A12, CCDC157, ACAD10, TTF1, PLEKHG5, EPN2, PPIL2, ANXA11, HNRNPR, GAB2, PC, DRG1, MRPL19, PEX14, SRPK2, ASAP1, SLC23A2, CASD1, SLC71A2, PPM1L, PPP1R10, NOP58, UPF3A, CD86, EMC10, ABHD5, C11orf71, UAP1, RAB11FIP5, TCEAL7, EVC2, CUL7, TADA2A, SCP2, HSBP1L1, XPO6, UBASH3B, GNAL, SLC10A7, LRRIQ1, FBXO42, RUBCN, NBEA, ATG2B, CCND2, MAN2B2, ZNF593, ARHGAP20, SEMA4A, ABL1, IRAG1, USP2, NKIRAS1, C19orf12, HTRA2, PRMT2, GRK3, ZFPM1, SF3B3, GLYR1, ARFGEF1, TNFRSF12A, INTS15, MFSD2A, LRP2, PTPRS, SLC6A16, EVA1C, FAN1, NUP160, STK38, NT5DC3, MRPS18B, GLYCTK, TAF3, ORC5, CFAP73, TFDP1, PIGA, TRIM16, CEP55, ACCS, AGPAT3, LYSMD2, CAVIN1, HMGN5, PEX1, GALNT18, ABCB10, SSH1, NT5C, CREM, RAB11FIP3, RGS12, CNOT9, KIF1C, STEAP2, AREL1, TPPP3, DESI2, RIPK2, TTLL10, IQSEC2, STK32A, RPLP1, SFTA2, PTRH2, BCL6, IFI6, USP25, MXD4, ERAP2, ZHX2, DNPEP, ARHGEF11, GNA14, CZIB, ORC1, FN1, IRF6, HLF, ZSWIM8, SART1, PACSIN2, ATF5, BIVM, STYX, NIBAN2, SPIN1, GTF3C1, SMAD3, NSD2, INPP5F, CISD3, FGD6, CCN1, ABLIM1, APOD, FRS3, SPR, GIMAP5, BFAR, RXRB, BTBD9, SDSL, DYRK3, RFX2, POLE, ELOVL6, DCUN1D1, WDR5, ARMC8, MYO19, ABCC10, SEMA3G, LRRC23, HCAR2, DDX31, DDX5, SFPQ, TFAP2E, SMURF1, ZBTB49, NHSL3, RANGAP1, MAF1, EZR, TAF12, C19orf38, PREP, ADARB1, CAMK1D, IRS2, NUMBL, ATP11A, ATXN7, WRN, MUC21, CLPB, ASPH, B4GALT5, CYSLTR2, KHSRP, BOP1, HECTD4, NUDT2, EIF4G3, DOT1L, MOB3B, ORMDL3, EPHB4, SPATS2, SHQ1, IL13RA1, FGFR1OP2, MAVS, SMG7, AHCTF1, HK2, MAP2K3, BCL3, BLMH, HLA-B, TNPO1, CCT6A, RPS4X, SHLD1, SAPCD2, NABP1, KIF13A, NRG3, TFPT, HSP90AB1, ARHGEF5, NAV2, PANX2, SRGAP2, RTN4, KCNC3, RTCB, FERMT1, TMX3, HSDL2, ZNF25, PLXNB1, MTFR1L, MCFD2, ZNF620, ETV5, TLK2, ATG4C, RPL5, JARID2, PCLO, PDGFC, ITPR2, B3GNT8, PAAF1, RALB, OARD1, KLHL29, HNRNPA0, ZNF516, ABHD12, LYN, CHCHD6, CBLN3, TJP2, TRERF1, NIPSNAP3B, KPNB1, SNX29, TLN1, PFKFB4, ITPR3, PUDP, CADPS2, ZNF383, PLEKHG1, PPARGC1B, GOLGA3, HMCES, DUSP10, PHACTR4, CRTAP, RBX1, ENDOV, IPO5, GALNT2, LRRFIP1, C17orf67, DISC1, TMEM132A, EPCAM, PDS5A, TNS3, ZBTB33, UTP25, PUSL1, KPNA1, GTF3A, FKTN, OSBPL11, STRN3, PIK3IP1, KCNK1, PPM1H, FAM124A, ATG13, SLC37A1, POU2F1, DENND1A, PLOD2, BUD31, MARK2, LYNX1, FRYL, RPLP2, CCDC88A, FBXL19, SLC7A11, TRIM62, NIF3L1, CAND1, NCBP3, PTP4A1, JAKMIP1, RPS8, FAM135A, FRMD4B, CFTR, TRAT1, RSPO2, HUWE1, PHF8, C19orf18, ARHGDIA, MAN1B1, PTPN3, RTKN, ETS1, CD300LG, NLRP3, PDLIM3, PRKCE, TM9SF4, CXCL14, FAM167B, RPS6KA3, PTPRF, KDM4B, KIAA1958, SMIM13, HARS2, SLC50A1, AGK, IFI44, BBX, PRKN, SLC39A10, EFHD2, TRPS1, POC1A, IQSEC1, RER1, EMP3, DAPP1, RARRES2, UBTD1, EPHB2, BARD1, PFKP, CTCF, ST3GAL1, EBP, TOMM70, SMAD1, HMGCR, COA6, TRIM4, NFX1, OCIAD2, DCBLD2, FOSL2, OSGIN2, SLCO5A1, ARFIP2, RBMS2, NOP56, PPARG, LDB2, SLC27A3, MXRA8, MFHAS1, MGAT4A, CCSER1, COL6A2, ZBTB37, KIF1B, HLA-A, CPSF7, CSRNP1, NAA25, TMEM41B, MALRD1, FLNA, CYP2B6, ENTREP1, RAPGEF1, TRIO, ZNF420, TSPAN14, MAPKAPK2, TIGAR, STK38L, RGL3, NSL1, MRPL45, HIPK2, KCTD3, SETD5, EML4, RAI1, SLC35F2, NFIB, STIP1, MMAB, SERPINB1, MNMIP1, RPS6KA1, ZNF462, PRPF40B, UPF2, DDX3Y, SRPK1, RAMP1, MLLT6, CMC1, PPP2R5B, PSEN2, LMBR1, AKAP12, KSR1, APH1B, PAQR7, ABHD17C, HIRA, ZDHHC4, MRPL36, YIPF6, HSP90B1, CLCN3, B3GLCT, SSH2, PBX1, ZNF19, INPPL1, SCAF8, RELT, PITPNC1, CLEC16A, COL4A2, STIL
Column: cd-23-1212_supplementary_table_s2_suppst2.xlsx-G1_G2_G3_gene_list-List_of_genes_in_G1-3_groups

Paper: PMC11528209 (part 1 of 5)
